Source: Rummagene, which extracts columns of genes from supplementary tables. Genes are given as human symbols even where the study used another organism, and not in the table's order.

Genes (10): ABCA7 APOE BIN1 CD2AP CD33 CLU CR1 EPHA1 MS4A4A PICALM
Column: v1.xml-Table_4-Gene

Paper: PMC8005406
